Paper: PMC4817228
Source: Rummagene, which extracts columns of genes from supplementary tables. Genes are given as human symbols even where the study used another organism, and not in the table's order.

Column: v1.xml-Table_1-Unnamed_0
Genes (7): CD52, IL2RG, KIT, IL2RB, CD44, DPP4, CD33
